Source: Rummagene, which extracts columns of genes from supplementary tables. Genes are given as human symbols even where the study used another organism, and not in the table's order.

Genes (71): MYB, SFPQ, ZBTB16, HOXC13, LIFR, MAP2K3, NUP214, ETV1, STAT6, ATP1A1, CARS1, BIRC3, TSC2, PAX3, BTK, FOXO1, SRSF2, GALNT11, JAK2, ACVR2A, GATA3, PTPRK, FBXO11, TET2, MAPK1, KMT2A, CLTCL1, NF2, CEP89, TP53, EIF4A2, TMPRSS2, HMGA1, TENT5C, SDHB, CREBBP, RPS6KA3, TERT, CCND1, OTOP1, SMARCD1, RANBP17, BCL11B, MRTFA, AXIN1, NACA, PRKAR1A, ARHGEF12, ERBB3, CDH11, PDGFB, AKAP9, ABI1, NSD2, KDR, TRA, MNX1, IGL, FH, CLUH, PPFIBP1, TBL1XR1, DAXX, NOTCH2, DICER1, H3-3A, ACVR1B, RHOA, PLAG1, RPN1, MAF
Column: cd-24-1259_supplementary_table_4_suppst4.xlsx-Sheet1-Supplementary_Table_4_Summary_of_driver_genes_in_HCC

Genes (70): HMGA2, SDHC, KDSR, MLF1, PTPRT, BUB1B, KNL1, APOB, STIL, MPL, DCTN1, ZCCHC8, ERBB4, BLM, RSPO2, RHOH, HOXD11, ATP2B3, CHCHD7, KMT2C, GMPS, NPM1, ARID1A, AZIN1, FOXO3, H3-3B, PDGFRA, NSD3, PRRX1, PLCG1, NUP98, CCND2, CDK12, FHIT, IKBKB, NBN, ACVR2A, TSHR, CNBP, FBXW7, ETV4, PPM1D, CASTOR1, NFATC2, SRSF3, PCDH10, BRD7, TNFAIP3, RANBP2, CTNNB1, MAFB, TFE3, SH2B3, COL11A1, MYC, LMNA, TRAF7, TBX3, SMARCE1, BCL2, CRLF2, PAX5, MEN1, MAX, DNAJB1, JAK3, AKT1, FANCA, ABL1, ELF4
Column: cd-24-1259_supplementary_table_4_suppst4.xlsx-Sheet1-Unnamed_1

Genes (68): GNA11, CRTC1, HOXD13, RSPO3, C6orf118, MSH2, ZFHX3, TNFRSF14, CHD4, ADH1B, PCLO, ABL2, IKZF1, FCGR2B, SS18, TFEB, GNAS, DNM2, DDB2, FANCC, MLF1, LMO1, KMT2D, PWWP2A, MLH1, KRAS, KEAP1, TTL, WIF1, CASP8, PPP2R1A, CCND3, ARID1B, FOXO4, BCL3, ELK4, JAZF1, PAX7, ERC1, ATR, RAP1GDS1, STK11, PDGFRB, PSIP1, MYCL, HERPUD1, ALB, AKT2, TCEA1, CDK4, NR4A3, FIP1L1, BMPR1A, NFE2L2, PML, CREB3L3, CNOT3, RMI2, NUTM1, SMO, NCKIPSD, SH3GL1, CTNNB1, SDHD, ETV5, TNRC6B, MDM2, TRB
Column: cd-24-1259_supplementary_table_4_suppst4.xlsx-Sheet1-Unnamed_2

Genes (69): DDIT3, CHEK2, TP53, HMCN1, BCL6, TCF12, AGBL5, ERCC2, FANCD2, PER1, LMO2, CRTC3, HRAS, MALT1, PPP6C, HNF1A, MSH6, QKI, CCNA1, KRAS, FLCN, PDE4DIP, PMS1, JUN, NCOA1, PAX8, SS18L1, CYP2E1, MLLT1, NFIB, IL2, SNX29, AXIN1, RARA, BRAF, NBEA, KIAA1549, ATRX, CBFA2T3, DNMT3A, NUTM2A, FCRL4, ETV6, ACKR3, SLC34A2, TFG, ELL, GNAQ, TRD, PTCH1, ZMYM2, MDM4, CDK6, CNTRL, IL6ST, PIERCE2, RNF213, U2AF1, NRAS, FOXP1, ARID2, CCNE1, SND1, WRN, STRN, HEY1, MYCN, TNFRSF17, ALDH2
Column: cd-24-1259_supplementary_table_4_suppst4.xlsx-Sheet1-Unnamed_3

Genes (67): RABEP1, HNRNPA2B1, KAT6A, CHIC2, COL1A1, ARNT, DROSHA, GNAS, ACSL3, MYD88, WT1, NRG1, AHCTF1, SUFU, ELF3, FLI1, PATZ1, PREX2, CDKN1B, DDR2, NCOA2, NCOR1, TRDN, ERCC3, EWSR1, BCL6, TOP1, KTN1, WDCP, TRIM24, RP1L1, MSI2, PTEN, IL21R, BRCA1, CD274, CCND1, PHF6, ALB, SSX1, SHTN1, SOCS1, PMS2, CBFB, PBRM1, NFKB2, TCF3, FSTL3, SLC45A3, RB1, HIF1A, MLLT10, ELN, UBR5, ALK, RUNX1, AXIN1, LPP, FEV, HSP90AA1, BAP1, PRCC, FANCE, CSF3R, MAML2, TFPT, NUTM2B
Column: cd-24-1259_supplementary_table_4_suppst4.xlsx-Sheet1-Unnamed_4

Genes (68): CDKN2A, MLLT11, HOOK3, CBL, RNF43, NFKBIE, TSC1, CD74, HIP1, CACNA1D, MAP2K1, OLIG2, HSP90AB1, SSX2, EYS, PTEN, CTCF, MYH11, CIC, KIF5B, FUBP1, ZNF331, PRDM1, USP6, AXIN2, TRIM27, NCOA4, TCF7L2, SMAD2, MECOM, RBM10, HYDIN, GOLGA5, NEFH, IL6ST, RUNX1T1, LASP1, SOX2, ASPSCR1, EXT1, TFRC, LRIG3, SUZ12, KEAP1, H1-2, AMER1, KAT6B, DDX10, MSN, ACSL6, FLT3, BCL7A, TP53, NSD1, PTK6, FGFR1, RAC1, WWTR1, BRCA2, POLE, EML4, FANCF, APOB, CDH18, PBX1, COL2A1, PHOX2B, ERCC4
Column: cd-24-1259_supplementary_table_4_suppst4.xlsx-Sheet1-Unnamed_5

Genes (68): DDX3X, XPA, CIITA, TGFBR2, MAP2K2, HOXA11, APC, EXT2, AR, IDH1, KDM6A, MLLT3, NIN, GOPC, SYK, USP8, CEP43, BRD3, SBDS, OMD, NT5C2, MTCP1, ROS1, SPECC1, MED12, TCL1A, EP300, CD79A, PTPN11, KIT, FANCG, TSC2, SET, CTNNB1, NCOR1, ZNF384, EEF1A1, TRIM33, CALR, NFE2L2, RB1, PRDM16, EBF1, COX6C, PICALM, RAD21, TP63, CDH9, LCK, B2M, IL7R, KCNJ5, RBM15, ERCC5, CBLB, BCL9, PCM1, H3C2, FUS, FLT4, SMAD3, POT1, BRINP3, ACVR1, LRP1B, MYH9, SSX4, ASXL1
Column: cd-24-1259_supplementary_table_4_suppst4.xlsx-Sheet1-Unnamed_6

Genes (69): CDKN2C, RBL2, GPC3, CUX1, KLF4, SPEN, PREX2, H4C9, ERG, NCOR2, PIK3CA, THRAP3, XPC, LCP1, DDX5, VHL, MTOR, IRF4, ZNF521, CAMTA1, MEN1, ECT2L, LSM14A, PTPN13, NPAP1, AFDN, TAF15, EZH2, FNBP1, P2RY8, KEAP1, HOXA13, ATF1, TPM3, RAD51B, CBLC, SMAD4, BCOR, KDM5A, GAS7, EPAS1, SDC4, STAG2, FCRL1, LZTR1, APOBEC3B, CD79B, FGFR2, CREB1, NKX2-1, TRIP11, BAP1, FAS, AFF1, PCSK7, NTRK1, ARID2, XIRP2, CLIP1, CDKN1A, IDH2, POU2AF1, RPL10, MYO5A, RECQL4, BRD4, ARID1A, SETBP1, MAP2K4
Column: cd-24-1259_supplementary_table_4_suppst4.xlsx-Sheet1-Unnamed_7

Genes (70): NTRK3, GATA1, ZRSR2, KLF6, FOXA1, LEF1, SMARCA4, CDX2, TPM4, VTI1A, NRXN1, CLP1, STAT3, MUC1, BRIP1, FAT1, KRTAP4-5, RPL22, FGF19, BCL10, MLLT6, RAF1, CDC73, EPS15, DDX6, EZR, NDRG1, EGFR, NONO, SPOP, PTPRB, ATIC, PDCD1LG2, ZNF99, ARID1A, CXCR4, HLA-A, CREB3L1, LYL1, SDHA, RB1, AFF3, HOXA9, REL, MAP3K1, ARID2, FGFR3, AR, RPS6KA3, GPHN, POU5F1, CDKN2A, CCDC6, ITK, PIK3R1, CANT1, BCORL1, SETD2, TLX1, PRF1, TERT, MYOD1, KDM5C, TRRAP, ESR1, XPO1, IGH, MET, TAL1, PAFAH1B2
Column: cd-24-1259_supplementary_table_4_suppst4.xlsx-Sheet1-Unnamed_8

Genes (68): BCR, FOXL2, SRGAP3, KRTAP4-7, MN1, AFF4, KLK2, FAM131B, CLTC, CDH1, NF1, MUTYH, SF3B1, HOXC11, PIM1, PDE4DIP, RALGDS, NUMA1, YWHAE, G6PC1, RET, CARD11, BTG1, PIK3CA, HLF, NAB2, TSC1, CDKN2B, LZTR1, MAP3K13, OR5AR1, RPL5, CREB3L2, PTPRC, MITF, SMARCB1, ARRDC3, GATA2, GPATCH4, CCNB1IP1, SDHAF2, TAL2, DEK, TLX3, SRCAP, TPR, PPARG, PALB2, BCL11A, EIF3E, LHFPL6, ERBB2, ETNK1, FAT4, IGK, WAS, PRKACA, NOTCH1, JAK1, FGFR4, CEBPA, STAT5B, GRIN2A, ARHGAP26, CYLD, KDM6A, TET1, ATM
Column: cd-24-1259_supplementary_table_4_suppst4.xlsx-Sheet1-Unnamed_9

Genes (10): SMN1, PECAM1, MPO, PTPRC, CD68, KLRD1, NCAM1, CD163, CD4, FUT4
Column: cd-24-1259_supplementary_table_9_suppst9.xlsx-Sheet1-Unnamed_1

Paper: PMC12319405
